Source: Rummagene, which extracts columns of genes from supplementary tables. Genes are given as human symbols even where the study used another organism, and not in the table's order.

Genes (42): ADGRE5 AGRN ALCAM APP CALCR CD226 CD46 CD6 CD96 CD99 CDH1 CHDH EGF ERBB2 ESAM F11R FN1 GRN IGF1 IL1A IL2 ITGB2 KIT MIF MPZ NAMPT OCLN PECAM1 PROS1 PTN PTPRC PTPRM PVR RNASE2 SEMA3B SEMA3F SPP1 THBS1 TIGIT TNF TNFSF10 VEGFA
Column: ccr-24-3679_supplementary_data_s1_suppds1.xlsx-Fig_2E-Pathway

Genes (12): ADGRE5 ALCAM CD6 CD70 CD99 CRYGC ITGB2 LCK MIF SELPLG TNF TNFRSF9
Column: ccr-24-3679_supplementary_data_s1_suppds1.xlsx-Fig_3B-Pathway

Genes (1675): AARSD1 ABCA1 ABCA3 ABCA7 ABCB9 ABCC1 ABHD11 ABHD12 ABHD14B ABHD17A ABHD18 ABHD5 ABHD8 ABI3 ABLIM1 ABTB1 ABTB2 ABTB3 ACADS ACADVL ACBD3 ACBD4 ACD ACER2 ACOT8 ACOX3 ACP5 ACP6 ACSS2 ACTN4 ADA ADAM15 ADAM19 ADAM8 ADAMTS6 ADAP1 ADAP2 ADCK2 ADCK5 ADCY3 ADCY9 ADIPOR1 ADM ADTRP AEN AFDN AFG2B AFMID AGAP3 AGO4 AGPAT5 AGR2 AHCY AHSP AIF1 AIFM2 AK1 AK3 AKR1B1 ALDH1A1 ALG12 ALG1L2 ALG3 ALKBH5 ALYREF AMDHD2 ANKRD55 ANKRD9 ANKS1B ANKZF1 ANXA11 AP2M1 AP2S1 AP3D1 AP3S1 APBA3 APBB1 APEX2 APOBEC3H APOC1 APOE APOO AQP11 AQP3 AQP9 ARAF ARAP1 AREG ARFIP2 ARFRP1 ARHGAP11B ARHGAP9 ARHGEF10 ARHGEF4 ARID3A ARID5A ARL6IP1 ARL8A ARMCX3 ARPC1B ARRDC1 ARRDC2 ARSA ARSB ARSD ASF1B ASMTL ASPH ASPHD2 ATAD3A ATAT1 ATF6 ATG2A ATG4D ATN1 ATOX1 ATP1A3 ATP1B3 ATP2B4 ATP5F1E ATP5ME ATP5MF ATP5MJ ATP5MK ATP6V0E2 ATP6V1A ATP8A1 ATP8B4 ATP9A ATPAF1 ATPAF2 ATXN7L2 AUP1 AVIL AVPI1 AXL B3GALT6 B3GAT1 B4GALT3 BABAM1 BABAM2 BACC1 BAIAP2L1 BANP BARX2 BASP1 BATF BAX BBC3 BCAS1 BCAT2 BCL2A1 BCL2L11 BCL3 BCL7B BCL7C BEX4 BHLHE40 BIK BLM BLMH BMAL2 BOP1 BPIFB1 BRAF BRK1 BTAF1 BTBD19 BTBD2 BTBD8 BTG3 BTLA C11orf68 C15orf61 C18orf32 C19orf47 C1QA C1QB C1QC C1QTNF6 C1orf50 C2CD4A C2CD4B C3AR1 C8orf58 CACNA1A CACNA2D2 CACNB2 CACUL1 CADM1 CALM3 CALR CAMK2N1 CAPG CAPN10 CAPNS1 CAPS CARNS1 CARS1 CASS4 CASTOR2 CASZ1 CATSPER2 CBLB CC2D1A CCDC106 CCDC120 CCDC124 CCDC134 CCDC138 CCDC167 CCDC6 CCL20 CCL22 CCNB2 CCNDBP1 CCNE1 CCNH CCNI CCR1 CCR7 CCRL2 CCT3 CCZ1B CD109 CD14 CD177 CD24 CD247 CD274 CD276 CD320 CD38 CD40 CD58 CD7 CD70 CD74 CD79A CD80 CD81 CD83 CD86 CD9 CDAN1 CDC34 CDC42EP4 CDCA2 CDH1 CDH24 CDIP1 CDIPT CDK2AP1 CDK5 CDK5RAP1 CDK5RAP3 CDK6 CDKL2 CDKL4 CDKN1A CDKN2A CDKN2B CEACAM1 CEACAM21 CEBPB CENPM CENPN CEP131 CEP55 CERK CERS4 CES2 CES4A CFAP251 CFAP298 CFAP418 CFAP96 CFL2 CFLAR CH25H CHCHD10 CHDH CHI3L2 CHID1 CHIT1 CHKB CHLSN CHMP6 CHPT1 CHST2 CHST7 CIAO2A CISD2 CISD3 CITED4 CKAP2L CKAP4 CKB CLCF1 CLDN4 CLEC7A CLIC3 CLIC4 CLIC5 CLIP2 CLK3 CLNS1A CLPTM1 CLSPN CLTB CMSS1 CMTM7 CMTM8 CNBD2 CNNM4 COASY COL17A1 COL18A1 COL5A3 COL9A2 COMMD7 COPG1 COPZ1 COQ2 COQ9 COTL1 COX17 COX6B1 COX7A2 COX7C COX8A COXFA4L3 CPD CPEB3 CPLX1 CPT1A CPTP CRADD CRAT CRYBG1 CSAD CSF2RB CSNK1G2 CSRNP1 CST7 CTDNEP1 CTNNB1 CTSA CTSB CTSC CTSD CTSL CTSV CTU1 CTU2 CUEDC2 CXCL1 CXCL16 CXCL2 CXCL3 CXCL5 CXCL8 CXCR3 CXorf58 CYBB CYBC1 CYC1 CYCS DAP3 DCAF7 DCAKD DCBLD1 DCTN6 DCXR DDI2 DDIT4 DDT DDX11 DDX19B DDX27 DDX28 DDX47 DDX49 DDX56 DEAF1 DEF6 DENND2C DENND2D DENND6B DEPDC5 DERL3 DGAT1 DHCR7 DHRS11 DHRS13 DHX32 DIRAS3 DLG3 DLGAP1 DMWD DMXL2 DNAH17 DNAH8 DNAJB9 DNAJC1 DNAJC18 DNAJC27 DNAJC4 DNLZ DNMBP DNPEP DOCK5 DOCK6 DPAGT1 DPH2 DPM3 DPP3 DPP4 DPP7 DTHD1 DTL DTNB DUS1L DUSP12 DUSP4 DUSP5 DUSP6 DUSP8 DVL1 DXO EAF2 EBI3 ECEL1 ECH1 ECSCR EEF1A1 EEF2K EFHD2 EFNB1 EFNB2 EGLN2 EGR4 EI24 EIF2B4 EIF3J EIF4EBP1 EIF5AL1 ELAPOR2 ELF2 ELL2 ELOB EML3 ENKD1 ENO1 ENO2 ENTPD6 ENTREP3 EOLA1 EPAS1 EPOP EPSTI1 ERBB4 EREG ERF ERGIC3 ERV3-1 ERVK3-1 ETV6 ETV7 EVI5 EXOC7 EXOG EXOSC4 EXT1 F3 F8 F8A1 FAAH2 FAAP100 FAAP20 FABP4 FADD FADS3 FAH FAIM2 FAM110A FAM110C FAM135A FAM174B FAM177A1 FAM184A FAM222B FAM43A FAM53C FAM89A FAM89B FARSA FASTKD1 FASTKD4 FBXL16 FBXL20 FBXL8 FBXO2 FBXO32 FCER1G FCGR3A FCHO1 FCHO2 FCRL3 FDX2 FDXR FES FGD4 FGFRL1 FHL3 FIZ1 FKBP1A FKBP2 FKBP5 FKBP8 FLI1 FLNB FLOT1 FLT1 FMNL2 FOSL1 FOSL2 FOXA1 FOXB1 FOXK1 FOXK2 FOXO1 FOXP3 FRMD4B FRMD6 FSCN3 FTH1 FURIN FXN FXYD1 FXYD5 FXYD7 G0S2 G3BP2 G6PC3 GAB2 GABARAP GABARAPL1 GABPB1 GADD45A GALK1 GALNT10 GALNT6 GALT GAMT GAPDH GBP2 GBP4 GCDH GCHFR GCNT1 GCSAM GDPD1 GDPGP1 GFI1 GFPT1 GFUS GGACT GGT1 GGT7 GID8 GIMAP5 GINS2 GINS4 GK GLA GLCCI1 GLI1 GLIPR1 GLUL GMPPA GNA15 GNAI2 GNAS GNB5 GNG5 GNG8 GNLY GORASP2 GPAA1 GPAT3 GPAT4 GPKOW GPR108 GPR132 GPR137C GPR171 GPR183 GPRC5A GPRIN3 GPS1 GPX1 GRAMD1A GRAMD1B GRAMD1C GRAMD2B GRAMD4 GRAP GRAP2 GRHPR GRINA GRN GRSF1 GRWD1 GSDMB GSDMD GSK3A GSPT1 GSTA1 GSTM3 GTF3C5 GTSF1 GUK1 GUSB GYG1 GYPC GZMA GZMB GZMH H1-10 H2AJ H2AX H4C3 HAGHL HAUS4 HAUS5 HAUS7 HAVCR2 HBEGF HCFC1R1 HDAC10 HDAC4 HDX HELB HERC5 HERPUD1 HES4 HEXA HEXB HEXIM2 HGSNAT HIBCH HIF1A HIGD1A HILPDA HIVEP3 HLA-B HM13 HMGA1 HMOX1 HNRNPA0 HNRNPA1L3 HNRNPLL HPCAL1 HRAS HS3ST1 HS3ST3B1 HS6ST1 HSDL2 HSH2D HSPA1B HSPA2 HTATIP2 HTRA2 HYI ICAM1 ICOS IDH2 IDH3B IDS IDUA IFI27L1 IFI27L2 IFITM1 IFITM2 IFITM3 IFT38 IGF1R IKZF1 IKZF4 IL10 IL10RB IL12RB2 IL15 IL17RB IL18R1 IL18RAP IL1B IL1R1 IL1R2 IL1RN IL21R IL23R IL26 IL2RA IL4R ILF2 IMPDH1 INCENP INHBA INPP1 INPP5K INSL3 INTS11 INTS4 IQCB1 IRAK2 IRAK3 IRF1 IRF7 ISOC1 ISY1 ITGA2 ITGAV ITGAX ITIH4 ITPRIPL1 JAK3 JMJD1C JMJD8 JMY JPT1 JUNB KANK3 KAZN KBTBD4 KCNC3 KCNC4 KCNH4 KCNJ14 KCNK5 KCNK6 KCNMB4 KCNQ1 KCNQ5 KCTD1 KCTD17 KCTD21 KCTD6 KCTD7 KDM2B KDM5B KHDC1 KIAA1217 KIF1B KIF2C KIF3C KLC4 KLF5 KLF8 KLHDC3 KLHL17 KMT5C KPNA2 KRABD2 KRT17 KRT18 KRT19 KRT8 KRTCAP3 KXD1 KYAT3 KYNU L3MBTL1 L3MBTL3 L3MBTL4 LAG3 LAIR1 LAIR2 LAMA3 LAMB3 LAMC2 LAPTM4B LAPTM5 LAX1 LCK LCMT1 LCN10 LCN2 LDHA LDHB LDHC LDLRAD4 LDOC1 LENG9 LEPROTL1 LETMD1 LGALS3BP LGMN LIMK2 LIMS1 LINGO1 LITAF LMBR1L LMCD1 LMNB1 LMNB2 LMTK2 LOC102724159 LPAR2 LPCAT3 LPCAT4 LPIN1 LRCH3 LRCH4 LRFN4 LRP12 LRRC1 LRRC14 LRRC2 LRRC23 LRRC37B LRRC41 LRRC59 LRRC61 LRRFIP1 LSP1 LTA4H LTF LTO1 LY6E LY75-CD302 LYPLA2 MACROD1 MAD2L2 MAF MAF1 MAFF MAFG MAGED2 MAGEF1 MAGEH1 MAGI1 MAGI3 MALT1 MAML3 MAN1A1 MAN2A2 MAN2B1 MANBA MAP1LC3A MAP1S MAP2K1 MAP2K7 MAP3K5 MAP3K8 MAP4K1 MAP4K3 MAPK10 MAPK3 MAPK9 MAPKAPK3 MARCHF3 MARCHF5 MARCKSL1 MARK4 MAST4 MBOAT7 MCAM MCAT MCF2L2 MCL1 MDK MEA1 MED12L MED20 MED25 MED9 METRNL METTL26 MEX3D MFHAS1 MFSD12 MICALL1 MID1IP1 MIEN1 MIER2 MIF MISFA MKI67 MLF2 MMP1 MMP11 MMP12 MMP9 MOB1B MOGS MOSMO MOSPD3 MPP1 MPST MPV17 MRPL10 MRPL12 MRPL16 MRPL33 MRPL37 MRPL46 MRPL53 MRPS11 MRPS17 MRPS2 MRPS6 MRTO4 MSRB2 MT2A MTFP1 MTHFD1L MTHFD2 MVB12A MVP MYADM MYL6B MYO10 MYO1E MYOM1 MYPOP MZB1 MZT2A N4BP2 N4BP2L1 NAMPT NANS NAPA NAPG NARF NAV2 NAXE NBPF26 NCAM1 NCDN NCF1 NCF2 NCLN NCSTN NDRG3 NDUFA1 NDUFA11 NDUFA13 NDUFA3 NDUFAF3 NDUFAF6 NDUFB1 NDUFB4 NDUFS5 NDUFS7 NDUFV1 NDUFV2 NECTIN1 NEIL1 NEK7 NELL2 NETO2 NFIA NFIL3 NFKB2 NHS NHSL1 NICOL1 NINJ1 NIPAL4 NIPSNAP2 NISCH NME1 NME4 NMRK1 NOC4L NOL3 NOMO1 NOMO3 NOP10 NOP58 NOXRED1 NPAS3 NPC1 NPDC1 NPPC NPRL3 NPW NR2F6 NRG1 NRIP1 NRIP3 NRM NRP1 NSDHL NSMCE3 NSUN4 NUBP2 NUCB1 NUDT14 NUDT4B NUDT8 NUP210 NUP98 NUSAP1 NXT1 OAS1 OASL OCEL1 ODAPH OOEP ORAI3 ORMDL3 OSM OST4 OTUB2 OXA1L P2RX5 P2RY14 P2RY8 P4HA1 PABIR2 PABPC1 PABPN1 PAF1 PAK3 PAPSS2 PAQR4 PARD6G PARP10 PARP3 PARP6 PARP8 PASK PBX4 PC PCBP3 PCED1A PCNX4 PCYOX1L PDCD1 PDCD1LG2 PDCL3 PDE1B PDE4A PDE4B PDE7B PDE9A PDLIM7 PDXK PECR PELI1 PELO PELP1 PES1 PET100 PEX11B PFKFB3 PGAM1 PGAP1 PGAP6 PGD PGGHG PGK1 PHLDA1 PHLDA3 PHLDB2 PHOSPHO2 PHPT1 PHTF1 PHYKPL PI3 PIGB PIK3C2B PIM1 PIM2 PIP4P1 PISD PITPNC1 PKIG PKM PLA2G2C PLAAT4 PLAGL1 PLAGL2 PLAUR PLCG2 PLD1 PLD3 PLEKHA5 PLEKHA6 PLEKHB1 PLEKHB2 PLEKHG2 PLEKHM2 PLGLB1 PLIN2 PLIN3 PLK2 PLK3 PLPP2 PLPPR2 PLSCR1 PMEPA1 PMFBP1 PML PNN PNP POFUT1 POLB POLD1 POLD4 POLR2E POLR2I POLR2J2 POLR2L POLR3E POMC POU2AF1 POU3F1 PPARG PPIF PPM1B PPM1L PPM1M PPP1R13L PPP1R3B PPP1R3E PPP2CA PPP2R3B PPP2R5B PPRC1 PRAF2 PRDM1 PRDX2 PRF1 PRH2 PRKAR2A PRKCD PRKCE PRKCI PRKCQ PRKD3 PRKX PRMT5 PRNP PRRG4 PSMD2 PSMD3 PSMD5 PSME2 PSMF1 PSTPIP1 PSTPIP2 PTGER2 PTGES2 PTGFRN PTGS2 PTK2 PTMS PTP4A3 PTPN1 PTPN22 PTPRM PUF60 PVALB PWWP2B PXK PXMP4 R3HDM4 RAB11B RAB15 RAB20 RAB24 RAB27A RAB3A RAB5C RAB9A RABEP2 RABGGTB RAC2 RAE1 RAPGEF1 RASA3 RASAL1 RASD1 RASGRP4 RBFOX2 RBKS RBM47 RBMS1 RBPJ RCAN2 RCE1 REC8 REEP4 RELB RFK RFNG RFX2 RGS13 RGS6 RGS9 RHBDD2 RHBDF2 RHNO1 RHOC RHOD RHOF RHOG RHOT2 RIC8A RILP RING1 RIPK2 RITA1 RNASEH2C RND1 RNF114 RNF130 RNF139 RNF144B RNF145 RNF149 RNF181 RNF187 RNF19B RNF207 RNF212 RNF24 RNF26 ROGDI ROMO1 RORC RPH3AL RPL17 RPL22L1 RPL28 RPL36 RPL36A RPL39 RPL4 RPN2 RPP25 RPP25L RPS10 RPS15 RPS21 RPS26 RPS27L RPS6KA3 RPUSD3 RRM1 RRP7A RSAD1 RYBP RYR1 S100Z SAMD1 SAMD10 SAMM50 SAP30 SARAF SAT1 SATB1 SBF2 SBNO2 SCAMP4 SCAND1 SCD SCGB3A1 SCML1 SCO2 SCYL1 SDC1 SDCBP2 SDHC SEC14L1 SEC14L2 SEC24A SEC24D SELENOO SEMA4C SENP3 SEPTIN1 SERF2 SERINC5 SERPINB3 SERPINE1 SESN1 SESN2 SETBP1 SF3A2 SF3B2 SGPP2 SGTA SH2D2A SH2D3A SH3RF2 SH3RF3 SH3TC1 SHARPIN SHISAL2A SHKBP1 SIAH2 SIGIRR SIGMAR1 SIK2 SIK3 SIPA1 SIRAL2 SIRT2 SIRT3 SKIC2 SKIL SLA2 SLC15A4 SLC16A1 SLC19A1 SLC1A5 SLC25A1 SLC25A16 SLC25A23 SLC25A28 SLC25A39 SLC26A11 SLC26A6 SLC27A2 SLC33A2 SLC35A2 SLC35E3 SLC35F1 SLC35F3 SLC35G2 SLC37A3 SLC37A4 SLC38A5 SLC39A1 SLC39A8 SLC41A2 SLC52A2 SLC5A6 SLC61A1 SLC67A1 SLC71A1 SLC7A11 SLC7A6 SLC8B1 SLC9A1 SLC9B2 SLCO4A1 SMAD1 SMIM3 SMOX SMPD1 SMPD2 SMYD3 SNAI1 SNAP47 SNAPC2 SNN SNRPA SNRPN SNTA1 SNX16 SNX25 SNX9 SOCS3 SORD SOS2 SOX4 SOX5 SP140 SPATA2 SPATA20 SPATA6L SPDYA SPINDOC SPINT1 SPNS1 SPOCK2 SPP1 SPRED1 SPRR2E SPRY1 SQOR SREBF2 SRGAP1 SRM SRSF2 SRSF4 SSBP4 SSH2 ST6GALNAC4 STARD10 STARD13 STARD3 STARD5 STARD7 STAT3 STAT4 STAT5A STAT5B STATH STEAP1B STIM1 STIMATE STING1 STK3 STOM STRIP2 STX1A STX5 STXBP2 SUOX SUPV3L1 SV2A SYAP1 SYNGR2 SYNGR3 SYNJ2 SYTL3 TACC3 TACO1 TACSTD2 TAF4B TAFAZZIN TAMALIN TANK TBC1D10A TBC1D10B TBC1D2B TBC1D8 TBKBP1 TBL2 TBP TEC TECR TELO2 TESK2 TEX22 TFAP2E TFF3 TGFB1 TGIF1 THADA THAP11 THEMIS2 TICAM1 TIGD5 TIMD4 TIMM22 TIMM8B TJP3 TK1 TLCD5 TLE5 TM4SF1 TM7SF2 TM9SF1 TMA7B TMC6 TMC8 TMCC2 TMCO6 TMEM102 TMEM106A TMEM106C TMEM109 TMEM115 TMEM129 TMEM140 TMEM150A TMEM156 TMEM161A TMEM176B TMEM184B TMEM185A TMEM185B TMEM238 TMEM259 TMEM41A TMEM64 TMEM71 TMPRSS6 TMSB10 TMX2 TNFAIP6 TNFRSF11A TNFRSF12A TNFRSF18 TNFRSF25 TNFRSF4 TNFSF12 TNFSF13B TNFSF8 TNFSF9 TNIP2 TNIP3 TNS3 TOR2A TOR3A TOX2 TPD52L2 TPGS2 TPI1 TPSB2 TPX2 TRABD TRAF3 TRAK1 TRAP1 TRIAP1 TRIM28 TRIM3 TRIM61 TRIM62 TRIM68 TRIP10 TRMT1 TRMT10A TRMT2A TRMT44 TRMT61A TRPC4AP TRPS1 TRPT1 TSC22D3 TSC22D4 TSHZ3 TSPAN13 TSPAN14 TSPAN17 TSPAN33 TSPAN5 TTC38 TTLL3 TUBB4B TUBD1 TUFM TUT7 TXK TXN TXNDC11 TXNL4A TYK2 TYMP TYMS TYROBP TYW2 TZMP1 U2AF1L4 UBA6 UBALD1 UBALD2 UBE2C UBE2E3 UBE2J1 UBE2K UBE2L6 UBE2S UBE2T UBL5 UBL7 UBN2 UBOX5 UBQLN2 UBR1 UCHL3 UCKL1 UCP2 UEVLD UHRF2 ULK1 UNC119 UNC45A UPP1 UPP2 UQCR10 UQCR11 UQCRC1 UQCRFS1 UQCRQ UROD USP32 USP35 USP36 USP37 USP47 USP48 USP51 USP6NL UTS2 VAMP2 VAMP5 VASH1 VASH2 VASP VAV1 VDR VEGFA VEGFB VKORC1 VPS54 VSIG1 WARS2 WBP1 WDHD1 WDR18 WDR91 WDSUB1 WFDC2 WHRN WLS XBP1 XKR8 XKRX YAP1 YARS1 YIF1B YIPF2 YPEL3 ZBTB16 ZBTB22 ZBTB32 ZBTB38 ZBTB46 ZC3H7A ZCCHC14 ZDHHC18 ZEB1 ZFAND2B ZFP36 ZFP36L2 ZFP57 ZFP82 ZFYVE28 ZHX2 ZMYM2 ZNF10 ZNF165 ZNF182 ZNF212 ZNF219 ZNF224 ZNF263 ZNF281 ZNF282 ZNF333 ZNF408 ZNF444 ZNF446 ZNF461 ZNF487 ZNF574 ZNF580 ZNF581 ZNF592 ZNF598 ZNF628 ZNF653 ZNF689 ZNF691 ZNF707 ZNF746 ZNF764 ZNF784 ZNF785 ZNF823 ZNRF1 ZSCAN2 ZSCAN5A ZSWIM3 ZSWIM6
Column: ccr-24-3679_supplementary_data_s1_suppds1.xlsx-Fig_3C-Gene_id

Genes (1683): AARSD1 ABCA1 ABCA3 ABCA7 ABCB9 ABCC1 ABHD11 ABHD12 ABHD14B ABHD17A ABHD18 ABHD5 ABHD8 ABI3 ABLIM1 ABTB1 ABTB2 ABTB3 ACADS ACADVL ACBD3 ACBD4 ACD ACER2 ACOT8 ACOX3 ACP5 ACP6 ACSS2 ACTN4 ADA ADAM15 ADAM19 ADAM8 ADAMTS6 ADAP1 ADAP2 ADCK2 ADCK5 ADCY3 ADCY9 ADIPOR1 ADM ADTRP AEN AFDN AFG2B AFMID AGAP3 AGO4 AGPAT5 AGR2 AHCY AHSP AIF1 AIFM2 AK1 AK3 AKR1B1 ALDH1A1 ALG12 ALG1L2 ALG3 ALKBH5 ALYREF AMDHD2 ANKRD55 ANKRD9 ANKS1B ANKZF1 ANXA11 AP2M1 AP2S1 AP3D1 AP3S1 APBA3 APBB1 APEX2 APOBEC3H APOC1 APOE APOO AQP11 AQP3 AQP9 ARAF ARAP1 AREG ARFIP2 ARFRP1 ARHGAP11B ARHGAP9 ARHGEF10 ARHGEF4 ARID3A ARID5A ARL6IP1 ARL8A ARMCX3 ARPC1B ARRDC1 ARRDC2 ARSA ARSB ARSD ASF1B ASMTL ASPH ASPHD2 ATAD3A ATAT1 ATF6 ATG2A ATG4D ATN1 ATOX1 ATP1A3 ATP1B3 ATP2B4 ATP5F1E ATP5ME ATP5MF ATP5MJ ATP5MK ATP6V0E2 ATP6V1A ATP8A1 ATP8B4 ATP9A ATPAF1 ATPAF2 ATXN7L2 AUP1 AVIL AVPI1 AXL B3GALT6 B3GAT1 B4GALT3 BABAM1 BABAM2 BACC1 BAIAP2L1 BANP BARX2 BASP1 BATF BAX BBC3 BCAS1 BCAT2 BCL2A1 BCL2L11 BCL3 BCL7B BCL7C BEX4 BHLHE40 BIK BLM BLMH BMAL2 BOP1 BPIFB1 BRAF BRK1 BTAF1 BTBD19 BTBD2 BTBD8 BTG3 BTLA C11orf68 C15orf61 C18orf32 C19orf47 C1QA C1QB C1QC C1QTNF6 C1orf50 C2CD4A C2CD4B C3AR1 C8orf58 CACNA1A CACNA2D2 CACNB2 CACUL1 CADM1 CALM3 CALR CAMK2N1 CAPG CAPN10 CAPNS1 CAPS CARNS1 CARS1 CASS4 CASTOR2 CASZ1 CATSPER2 CBLB CC2D1A CCDC106 CCDC120 CCDC124 CCDC134 CCDC138 CCDC167 CCDC6 CCL20 CCL22 CCNB2 CCNDBP1 CCNE1 CCNH CCNI CCR1 CCR7 CCRL2 CCT3 CCZ1B CD109 CD14 CD177 CD24 CD247 CD274 CD276 CD320 CD38 CD40 CD58 CD7 CD70 CD74 CD79A CD80 CD81 CD83 CD86 CD9 CDAN1 CDC34 CDC42EP4 CDCA2 CDH1 CDH24 CDIP1 CDIPT CDK2AP1 CDK5 CDK5RAP1 CDK5RAP3 CDK6 CDKL2 CDKL4 CDKN1A CDKN2A CDKN2B CEACAM1 CEACAM21 CEBPB CENPM CENPN CEP131 CEP55 CERK CERS4 CES2 CES4A CFAP251 CFAP298 CFAP418 CFAP96 CFL2 CFLAR CH25H CHCHD10 CHDH CHI3L2 CHID1 CHIT1 CHKB CHLSN CHMP6 CHPT1 CHST2 CHST7 CIAO2A CISD2 CISD3 CITED4 CKAP2L CKAP4 CKB CLCF1 CLDN4 CLEC7A CLIC3 CLIC4 CLIC5 CLIP2 CLK3 CLNS1A CLPTM1 CLSPN CLTB CMSS1 CMTM7 CMTM8 CNBD2 CNNM4 COASY COL17A1 COL18A1 COL5A3 COL9A2 COMMD7 COPG1 COPZ1 COQ2 COQ9 COTL1 COX17 COX6B1 COX7A2 COX7C COX8A COXFA4L3 CPD CPEB3 CPLX1 CPT1A CPTP CRADD CRAT CRYBG1 CSAD CSF2RB CSNK1G2 CSRNP1 CST7 CTDNEP1 CTNNB1 CTSA CTSB CTSC CTSD CTSL CTSV CTU1 CTU2 CUEDC2 CXCL1 CXCL16 CXCL2 CXCL3 CXCL5 CXCL8 CXCR3 CXorf58 CYB561D2 CYBB CYBC1 CYC1 CYCS DAP3 DCAF7 DCAKD DCBLD1 DCTN6 DCXR DDI2 DDIT4 DDT DDX11 DDX19B DDX27 DDX28 DDX47 DDX49 DDX56 DEAF1 DEF6 DENND2C DENND2D DENND6B DEPDC5 DERL3 DGAT1 DHCR7 DHRS11 DHRS13 DHX32 DIRAS3 DLG3 DLGAP1 DMWD DMXL2 DNAH17 DNAH8 DNAJB9 DNAJC1 DNAJC18 DNAJC27 DNAJC4 DNLZ DNMBP DNPEP DOCK5 DOCK6 DPAGT1 DPH2 DPM3 DPP3 DPP4 DPP7 DTHD1 DTL DTNB DUS1L DUSP12 DUSP4 DUSP5 DUSP6 DUSP8 DVL1 DXO EAF2 EBI3 ECEL1 ECH1 ECSCR EEF1A1 EEF2K EFHD2 EFNB1 EFNB2 EGLN2 EGR4 EI24 EIF2B4 EIF3J EIF4EBP1 EIF5AL1 ELAPOR2 ELF2 ELL2 ELOB EML3 ENKD1 ENO1 ENO2 ENTPD6 ENTREP3 EOLA1 EPAS1 EPOP EPSTI1 ERBB4 EREG ERF ERGIC3 ERV3-1 ERVK3-1 ETV6 ETV7 EVI5 EXOC7 EXOG EXOSC4 EXT1 F3 F8 F8A1 FAAH2 FAAP100 FAAP20 FABP4 FADD FADS3 FAH FAIM2 FAM110A FAM110C FAM135A FAM174B FAM177A1 FAM184A FAM222B FAM43A FAM53C FAM89A FAM89B FARSA FASTKD1 FASTKD4 FBXL16 FBXL20 FBXL8 FBXO2 FBXO32 FCER1G FCGR3A FCHO1 FCHO2 FCRL3 FDX2 FDXR FES FGD4 FGFRL1 FHL3 FIZ1 FKBP1A FKBP2 FKBP5 FKBP8 FLI1 FLNB FLOT1 FLT1 FMNL2 FOSL1 FOSL2 FOXA1 FOXB1 FOXK1 FOXK2 FOXO1 FOXP3 FRMD4B FRMD6 FSCN3 FTH1 FURIN FXN FXYD1 FXYD5 FXYD7 G0S2 G3BP2 G6PC3 GAB2 GABARAP GABARAPL1 GABPB1 GADD45A GALK1 GALNT10 GALNT6 GALT GAMT GAPDH GBP2 GBP4 GCDH GCHFR GCNT1 GCSAM GDPD1 GDPGP1 GFI1 GFPT1 GFUS GGACT GGT1 GGT7 GID8 GIMAP5 GINS2 GINS4 GK GLA GLCCI1 GLI1 GLIPR1 GLUL GMPPA GNA15 GNAI2 GNAS GNB5 GNG5 GNG8 GNLY GORASP2 GPAA1 GPAT3 GPAT4 GPKOW GPR108 GPR132 GPR137C GPR171 GPR183 GPRC5A GPRIN3 GPS1 GPX1 GRAMD1A GRAMD1B GRAMD1C GRAMD2B GRAMD4 GRAP GRAP2 GRHPR GRINA GRN GRSF1 GRWD1 GSDMB GSDMD GSK3A GSPT1 GSTA1 GSTM3 GTF3C5 GTSF1 GUK1 GUSB GYG1 GYPC GZMA GZMB GZMH H1-10 H2AJ H2AX H4C3 HAGHL HAUS4 HAUS5 HAUS7 HAVCR2 HBEGF HCFC1R1 HDAC10 HDAC4 HDX HELB HERC5 HERPUD1 HES4 HEXA HEXB HEXIM2 HGSNAT HIBCH HIF1A HIGD1A HILPDA HIVEP3 HLA-B HM13 HMGA1 HMOX1 HNRNPA0 HNRNPA1L3 HNRNPLL HPCAL1 HRAS HS3ST1 HS3ST3B1 HS6ST1 HSDL2 HSH2D HSPA1B HSPA2 HTATIP2 HTRA2 HYI ICAM1 ICOS IDH2 IDH3B IDS IDUA IFI27L1 IFI27L2 IFITM1 IFITM2 IFITM3 IFT38 IGF1R IKZF1 IKZF4 IL10 IL10RB IL12RB2 IL15 IL17RB IL18R1 IL18RAP IL1B IL1R1 IL1R2 IL1RN IL21R IL23R IL26 IL2RA IL4R ILF2 IMPDH1 INCENP INHBA INPP1 INPP5K INSL3 INTS11 INTS4 IQCB1 IRAK2 IRAK3 IRF1 IRF7 ISOC1 ISY1 ITGA2 ITGAV ITGAX ITIH4 ITPRIPL1 JAK3 JMJD1C JMJD8 JMY JPT1 JUNB KANK3 KAZN KBTBD4 KCNC3 KCNC4 KCNH4 KCNJ14 KCNK5 KCNK6 KCNMB4 KCNQ1 KCNQ5 KCTD1 KCTD17 KCTD21 KCTD6 KCTD7 KDM2B KDM5B KHDC1 KIAA1217 KIF1B KIF2C KIF3C KLC4 KLF5 KLF8 KLHDC3 KLHL17 KLHL23 KMT5C KPNA2 KRABD2 KRT17 KRT18 KRT19 KRT8 KRTCAP3 KXD1 KYAT3 KYNU L3MBTL1 L3MBTL3 L3MBTL4 LAG3 LAIR1 LAIR2 LAMA3 LAMB3 LAMC2 LAPTM4B LAPTM5 LAX1 LCK LCMT1 LCN10 LCN2 LDHA LDHB LDHC LDLRAD4 LDOC1 LENG9 LEPROTL1 LETMD1 LGALS3BP LGMN LIMK2 LIMS1 LINGO1 LITAF LMBR1L LMCD1 LMNB1 LMNB2 LMTK2 LPAR2 LPCAT3 LPCAT4 LPIN1 LRCH3 LRCH4 LRFN4 LRP12 LRRC1 LRRC14 LRRC2 LRRC23 LRRC37B LRRC41 LRRC59 LRRC61 LRRFIP1 LSP1 LTA4H LTF LTO1 LY6E LY75-CD302 LYPLA2 MACROD1 MAD2L2 MAF MAF1 MAFF MAFG MAGED2 MAGEF1 MAGEH1 MAGI1 MAGI3 MALT1 MAML3 MAN1A1 MAN2A2 MAN2B1 MANBA MAP1LC3A MAP1S MAP2K1 MAP2K7 MAP3K5 MAP3K8 MAP4K1 MAP4K3 MAPK10 MAPK3 MAPK9 MAPKAPK3 MARCHF3 MARCHF5 MARCKSL1 MARK4 MAST4 MBOAT7 MCAM MCAT MCF2L2 MCL1 MDK MEA1 MED12L MED20 MED25 MED9 METRNL METTL26 MEX3D MFHAS1 MFSD12 MICALL1 MID1IP1 MIEN1 MIER2 MIF MISFA MKI67 MLF2 MMP1 MMP11 MMP12 MMP9 MOB1B MOGS MOSMO MOSPD3 MPP1 MPST MPV17 MRPL10 MRPL12 MRPL16 MRPL33 MRPL37 MRPL46 MRPL53 MRPS11 MRPS17 MRPS2 MRPS6 MRTO4 MSRB2 MT-CO1 MT-CO2 MT-CO3 MT-CYB MT-ND3 MT-ND4 MT2A MTFP1 MTHFD1L MTHFD2 MVB12A MVP MYADM MYL6B MYO10 MYO1E MYOM1 MYPOP MZB1 MZT2A N4BP2 N4BP2L1 NAMPT NANS NAPA NAPG NARF NAV2 NAXE NBPF26 NCAM1 NCDN NCF1 NCF2 NCLN NCSTN NDRG3 NDUFA1 NDUFA11 NDUFA13 NDUFA3 NDUFAF3 NDUFAF6 NDUFB1 NDUFB4 NDUFS5 NDUFS7 NDUFV1 NDUFV2 NECTIN1 NEIL1 NEK7 NELL2 NETO2 NFIA NFIL3 NFKB2 NHS NHSL1 NICOL1 NINJ1 NIPAL4 NIPSNAP2 NISCH NME1 NME4 NMRK1 NOC4L NOL3 NOMO1 NOMO3 NOP10 NOP58 NOXRED1 NPAS3 NPC1 NPDC1 NPPC NPRL3 NPW NR2F6 NRG1 NRIP1 NRIP3 NRM NRP1 NSDHL NSMCE3 NSUN4 NUBP2 NUCB1 NUDT14 NUDT4B NUDT8 NUP210 NUP98 NUSAP1 NXT1 OAS1 OASL OCEL1 ODAPH OOEP ORAI3 ORMDL3 OSM OST4 OTUB2 OXA1L P2RX5 P2RY14 P2RY8 P4HA1 PABIR2 PABPC1 PABPN1 PAF1 PAK3 PAPSS2 PAQR4 PARD6G PARP10 PARP3 PARP6 PARP8 PASK PAXX PBX4 PC PCBP3 PCED1A PCNX4 PCYOX1L PDCD1 PDCD1LG2 PDCL3 PDE1B PDE4A PDE4B PDE7B PDE9A PDLIM7 PDXK PECR PELI1 PELO PELP1 PES1 PET100 PEX11B PFKFB3 PGAM1 PGAP1 PGAP6 PGD PGGHG PGK1 PHLDA1 PHLDA3 PHLDB2 PHOSPHO2 PHPT1 PHTF1 PHYKPL PI3 PIGB PIK3C2B PIM1 PIM2 PIP4P1 PISD PITPNC1 PKIG PKM PLA2G2C PLAAT4 PLAGL1 PLAGL2 PLAUR PLCG2 PLD1 PLD3 PLEKHA5 PLEKHA6 PLEKHB1 PLEKHB2 PLEKHG2 PLEKHM2 PLGLB1 PLIN2 PLIN3 PLK2 PLK3 PLPP2 PLPPR2 PLSCR1 PMEPA1 PMFBP1 PML PNN PNP POFUT1 POLB POLD1 POLD4 POLR2E POLR2I POLR2J2 POLR2L POLR3E POMC POU2AF1 POU3F1 PPARG PPIF PPM1B PPM1L PPM1M PPP1R13L PPP1R3B PPP1R3E PPP2CA PPP2R3B PPP2R5B PPRC1 PRAF2 PRDM1 PRDX2 PRF1 PRH2 PRKAR2A PRKCD PRKCE PRKCI PRKCQ PRKD3 PRKX PRMT5 PRNP PRRG4 PSMD2 PSMD3 PSMD5 PSME2 PSMF1 PSTPIP1 PSTPIP2 PTGER2 PTGES2 PTGFRN PTGS2 PTK2 PTMS PTP4A3 PTPN1 PTPN22 PTPRM PUF60 PVALB PWWP2B PXK PXMP4 R3HDM4 RAB11B RAB15 RAB20 RAB24 RAB27A RAB3A RAB5C RAB9A RABEP2 RABGGTB RAC2 RAE1 RAPGEF1 RASA3 RASAL1 RASD1 RASGRP4 RBFOX2 RBKS RBM47 RBMS1 RBPJ RCAN2 RCE1 REC8 REEP4 RELB RFK RFNG RFX2 RGS13 RGS6 RGS9 RHBDD2 RHBDF2 RHNO1 RHOC RHOD RHOF RHOG RHOT2 RIC8A RILP RING1 RIPK2 RITA1 RNASEH2C RND1 RNF114 RNF130 RNF139 RNF144B RNF145 RNF149 RNF181 RNF187 RNF19B RNF207 RNF212 RNF24 RNF26 ROGDI ROMO1 RORC RPH3AL RPL17 RPL22L1 RPL28 RPL36 RPL36A RPL39 RPL4 RPN2 RPP25 RPP25L RPS10 RPS15 RPS21 RPS26 RPS27L RPS6KA3 RPUSD3 RRM1 RRP7A RSAD1 RYBP RYR1 S100Z SAMD1 SAMD10 SAMM50 SAP30 SARAF SAT1 SATB1 SBF2 SBNO2 SCAMP4 SCAND1 SCD SCGB3A1 SCML1 SCNM1 SCO2 SCYL1 SDC1 SDCBP2 SDHC SEC14L1 SEC14L2 SEC24A SEC24D SELENOO SEMA4C SENP3 SEPTIN1 SERF2 SERINC5 SERPINB3 SERPINE1 SESN1 SESN2 SETBP1 SF3A2 SF3B2 SGPP2 SGTA SH2D2A SH2D3A SH3RF2 SH3RF3 SH3TC1 SHARPIN SHISAL2A SHKBP1 SIAH2 SIGIRR SIGMAR1 SIK2 SIK3 SIPA1 SIRAL2 SIRT2 SIRT3 SKIC2 SKIL SLA2 SLC15A4 SLC16A1 SLC19A1 SLC1A5 SLC25A1 SLC25A16 SLC25A23 SLC25A28 SLC25A39 SLC26A11 SLC26A6 SLC27A2 SLC33A2 SLC35A2 SLC35E3 SLC35F1 SLC35F3 SLC35G2 SLC37A3 SLC37A4 SLC38A5 SLC39A1 SLC39A8 SLC41A2 SLC52A2 SLC5A6 SLC61A1 SLC67A1 SLC71A1 SLC7A11 SLC7A6 SLC8B1 SLC9A1 SLC9B2 SLCO4A1 SMAD1 SMIM3 SMOX SMPD1 SMPD2 SMYD3 SNAI1 SNAP47 SNAPC2 SNN SNRPA SNRPN SNTA1 SNX16 SNX25 SNX9 SOCS3 SORD SOS2 SOX4 SOX5 SP140 SPATA2 SPATA20 SPATA6L SPDYA SPINDOC SPINT1 SPNS1 SPOCK2 SPP1 SPRED1 SPRR2E SPRY1 SQOR SREBF2 SRGAP1 SRM SRSF2 SRSF4 SSBP4 SSH2 ST6GALNAC4 STARD10 STARD13 STARD3 STARD5 STARD7 STAT3 STAT4 STAT5A STAT5B STATH STEAP1B STIM1 STIMATE STING1 STK3 STOM STRIP2 STX1A STX5 STXBP2 SUOX SUPV3L1 SV2A SYAP1 SYNGR2 SYNGR3 SYNJ2 SYTL3 TACC3 TACO1 TACSTD2 TAF4B TAFAZZIN TAMALIN TANK TBC1D10A TBC1D10B TBC1D2B TBC1D8 TBKBP1 TBL2 TBP TEC TECR TELO2 TESK2 TEX22 TFAP2E TFF3 TGFB1 TGIF1 THADA THAP11 THEMIS2 TICAM1 TIGD5 TIMD4 TIMM22 TIMM8B TJP3 TK1 TLCD5 TLE5 TM4SF1 TM7SF2 TM9SF1 TMC6 TMC8 TMCC2 TMCO6 TMEM102 TMEM106A TMEM106C TMEM109 TMEM115 TMEM129 TMEM140 TMEM150A TMEM156 TMEM161A TMEM176B TMEM184B TMEM185A TMEM185B TMEM238 TMEM259 TMEM41A TMEM64 TMEM71 TMPRSS6 TMSB10 TMX2 TNFAIP6 TNFRSF11A TNFRSF12A TNFRSF18 TNFRSF25 TNFRSF4 TNFSF12 TNFSF13B TNFSF8 TNFSF9 TNIP2 TNIP3 TNS3 TOR2A TOR3A TOX2 TPD52L2 TPGS2 TPI1 TPSB2 TPX2 TRABD TRAF3 TRAK1 TRAP1 TRIAP1 TRIM28 TRIM3 TRIM61 TRIM62 TRIM68 TRIP10 TRMT1 TRMT10A TRMT2A TRMT44 TRMT61A TRPC4AP TRPS1 TRPT1 TSC22D3 TSC22D4 TSHZ3 TSPAN13 TSPAN14 TSPAN17 TSPAN33 TSPAN5 TTC38 TTLL3 TUBB4B TUBD1 TUFM TUT7 TXK TXN TXNDC11 TXNL4A TYK2 TYMP TYMS TYROBP TYW2 TZMP1 U2AF1L4 UBA6 UBALD1 UBALD2 UBE2C UBE2E3 UBE2J1 UBE2K UBE2L6 UBE2S UBE2T UBL5 UBL7 UBN2 UBOX5 UBQLN2 UBR1 UCHL3 UCKL1 UCP2 UEVLD UHRF2 ULK1 UNC119 UNC45A UPP1 UPP2 UQCR10 UQCR11 UQCRC1 UQCRFS1 UQCRQ UROD USP32 USP35 USP36 USP37 USP47 USP48 USP51 USP6NL UTS2 VAMP2 VAMP5 VASH1 VASH2 VASP VAV1 VDR VEGFA VEGFB VKORC1 VPS54 VSIG1 WARS2 WBP1 WDHD1 WDR18 WDR91 WDSUB1 WFDC2 WHRN WLS XBP1 XKR8 XKRX YAP1 YARS1 YIF1B YIPF2 YPEL3 ZBTB16 ZBTB22 ZBTB32 ZBTB38 ZBTB46 ZC3H7A ZCCHC14 ZDHHC18 ZEB1 ZFAND2B ZFP36 ZFP36L2 ZFP57 ZFP82 ZFYVE28 ZHX2 ZMYM2 ZNF10 ZNF165 ZNF182 ZNF212 ZNF219 ZNF224 ZNF263 ZNF281 ZNF282 ZNF333 ZNF408 ZNF444 ZNF446 ZNF461 ZNF487 ZNF574 ZNF580 ZNF581 ZNF592 ZNF598 ZNF628 ZNF653 ZNF689 ZNF691 ZNF707 ZNF746 ZNF764 ZNF784 ZNF785 ZNF823 ZNRF1 ZSCAN2 ZSCAN5A ZSWIM3 ZSWIM6
Column: ccr-24-3679_supplementary_data_s1_suppds1.xlsx-Fig_3C-Gene_name

Paper: PMC12314508 (part 1 of 3)
